Paper: PMC6796364
Source: Rummagene, which extracts columns of genes from supplementary tables. Genes are given as human symbols even where the study used another organism, and not in the table's order.

Column: 12967_2019_Article_2090.nxml--Low_expressed_mRNA
Caption: 16 genes were differentially methylated by interrelated analyses criteria, including 3**2**  Relationship between methylation sites and mRNA, with AUC of methylation sitesCX3CR1CYTIPDUSP6FYNOSBPL8PI3PILRAPOLBRCBTB2RNF19BSRPK2TRIM33
Genes (12): CX3CR1, CYTIP, DUSP6, FYN, OSBPL8, PI3, PILRA, POLB, RCBTB2, RNF19B, SRPK2, TRIM33

Column: 12967_2019_2090_MOESM4_ESM.doc-0-Gene_symbol
Caption: In total, 22,65**4**  Additional file 4: Table S1. Log fold change, P value and adjusted P value of differential mRNA
Genes (29): ALDH1A1, ATG9A, ATP2B1, CX3CR1, CYTIP, DUSP6, FAM117A, FYN, KYNU, OSBPL8, PI3, PILRA, PLAUR, PNP, POLB, RCBTB2, RNF19B, SH3GL1, SLC3A2, SLC7A1, SPAG9, SRPK2, TBC1D22B, TFRC, TLR6, TREM1, TRIM33, UBE2K, UTS2

Column: 12967_2019_2090_MOESM6_ESM.doc-0-Gene_symbol
Caption: The dual specificity phosphatase **6**  Additional file 6: Table S2. Annotations link in UniProt database and Search strategy in Pubmed database for screened genes
Genes (9): DUSP6, FYN, PI3, PILRA, POLB, RNF19B, SLC3A2, SRPK2, TRIM33
